Paper: PMC10227374
Gene lists read by software from the paper's tables and supplementary files (Rummagene). Names were converted to human gene symbols, whatever the organism studied; row order is not kept.

Column: mmc6.xlsx-Sheet1-Table_S1_Variant_allele_frequency_of_mutated_genes_in_GCT_MGCT_and_ODX
Caption: Supplementary data 6
Genes (25): BICD1 CACNA1B CARMIL2 ETHE1 H3-3A HS3ST2 IL16 LARP1 LRRC19 MIDEAS MYOF OR13C8 PRKCI RBMXL3 RSPH1 SEMA6B SLC16A7 SLC4A1AP SYNE1 TET3 TP53 TSC2 TTN USP19 ZNF326

Column: mmc11.xlsx-Kmeans_1-Table_S6_Genes_of_each_cluster_with_Kmeans_Enrichment_analyses_in_Normal_GCT_MGCT_and_ODX
Caption: Supplementary data 11
Genes (562): A2M ABHD4 ABI3BP ABRA ABRACL ABTB2 ACTA1 ACTC1 ACTN3 ADAM10 ADIRF AEBP1 AHNAK2 AJUBA AK5 ALDH1A1 ALDOC AMPD1 ANGPTL1 ANKRD1 ANKRD2 ANKRD23 ANPEP ANTXR2 ANXA1 ANXA2 ANXA4 APOBEC2 APOC1 APOD APOE AQP9 ARHGDIB ARPC1B ARPP21 ART3 ASB5 ASPN ATP1A3 ATP2A1 ATP6V0D2 AURKB AXL BCL2A1 BGLAP BGN BST2 BTG2 C1QA C1QB C1QC C1QTNF9B C1R C1S C1orf162 C4A CA3 CA9 CACNG1 CADM1 CAMK1 CAMK2N1 CAP1 CAP2 CASQ1 CASQ2 CAVIN4 CCL13 CCL20 CCL8 CCN2 CCNB1 CCNB2 CD14 CD163 CD163L1 CD3D CD48 CD52 CD53 CD68 CD86 CD93 CDA CDC20 CDC25B CDC42EP1 CDK1 CDKN3 CENPF CENPM CENPN CEP295NL CERCAM CERS2 CFB CFD CHAD CHI3L1 CHTF18 CIMIP2B CIT CKB CKM CKMT2 CKS2 CLEC11A CLIC5 CMYA5 CNN3 COBL COL10A1 COL1A1 COL1A2 COL3A1 COL5A1 COL5A2 COL6A1 COL6A2 COL6A3 CORO1B CORO6 COX6A2 COX7A1 COX7B2 CPA4 CPVL CRABP2 CRIP1 CRIP2 CRYAB CSF2 CSF2RA CSF3 CSNK1E CSRP3 CSTA CT47A8 CTAG2 CTSC CTSS CXCL10 CXCL11 CXCL12 CXCL13 CXCL14 CXCL3 CXCL5 CXCL6 CXCL8 CXCL9 CYB5R2 CYBB DAPK1 DDIT4 DDIT4L DDX39A DEPP1 DES DHRS2 DHRS7C DNM1 DPP4 DUSP26 ECM1 ECSCR EDIL3 EDNRB EEF1A2 EGR1 EHF ELFN2 EMB ENO3 ENPP2 EVA1A F13A1 F2R F2RL2 FABP3 FABP4 FABP7 FAM20A FAM24B FASN FBN1 FBP1 FBP2 FCER1G FCGR1A FCGR2A FCGR3A FCGRT FGB FGF5 FGG FITM1 FKBP10 FLNB FLNC FN1 FOLR2 FOS FOSB FOSL1 FOXM1 FOXP2 FPR3 FXYD1 GAGE1 GAGE12D GAGE12F GAGE12H GAGE12J GAGE2A GALNT15 GBP1 GBP5 GEM GGH GIMAP4 GIMAP7 GLT8D2 GPD1 GPR183 GPX8 GSTM1 GSTM5 GTSF1 HBA1 HBA2 HBB HBG2 HCST HJV HK3 HLA-B HLA-DQA1 HLA-DQB1 HLA-DRB1 HLA-DRB5 HLA-E HMGA1 HSD11B1 HSPA1A HSPB3 HSPB7 HSPB8 IDI2 IDO1 IFI30 IFI6 IFITM3 IGF2 IGFBP5 IGFBP6 IGFBP7 IL13RA2 IL1A IL1B IL1RN IL23A IL24 IL33R IL36G IL4I1 IL6 IL7R IRF8 ISG15 ITGA5 ITGB2 ITGBL1 JCHAIN JPH1 KCNC4 KCTD17 KDELR3 KLHL41 KRABD1 KYNU LAMA5 LAMB3 LAPTM5 LCE1D LCN2 LCP1 LDB3 LDLRAD3 LGALS9 LIF LIPJ LMOD2 LMOD3 LOX LOXL1 LPAR1 LPL LRP1 LRRC39 LSP1 LUM LY86 MANF MAOA MASP1 MATN2 MB MBOAT2 MCM5 MDK MELK MEOX2 MFAP2 MFSD1 MFSD2A MGP MIA MLIP MME MMP1 MMP10 MMP12 MMP13 MMP14 MMP3 MND1 MNDA MPEG1 MPP3 MRC1 MRLN MS4A4A MS4A6A MS4A7 MSTN MT1G MT1H MT1X MUSTN1 MYBPC1 MYEOV MYF6 MYH1 MYH2 MYH9 MYL1 MYL11 MYL2 MYL3 MYLK2 MYO18B MYO1F MYO5A MYOM1 MYOT MYOZ1 MYOZ2 NAT10 NCAPH NDN NEB NIBAN2 NICOL1 NRAP NRP2 NT5DC2 OBSCN OCIAD2 OGN OLFML2B OLFML3 OMD OTUD1 P2RX4 PADI2 PAGE2 PAGE5 PAMR1 PARVG PCBD1 PCDH18 PCLAF PCOLCE PCSK9 PDLIM3 PEBP4 PGA3 PGAM2 PHLDA1 PHLDB2 PI3 PIK3R5 PKIA PKMYT1 PLD3 PLEK PLK1 PLN PLPP2 PLTP PLVAP POPDC3 POSTN PPBP PPDPFL PPP1R1A PPP1R27 PPP1R3A PRG4 PRKCSH PTGDS PTTG1 PTX3 PYCARD QSOX1 RAB31 RAB34 RAC2 RALGDS RAMACL RAMP2 RBM24 RCAN2 RECQL4 RENBP RGS4 RIPK2 RNASE1 RNASE6 RNF128 RPL10L RPL3 RPL39L RPL3L RRM2 RYR1 S100A1 S100A2 S100A8 S100A9 SAA1 SAA2 SAMSN1 SBSN SCARA3 SCGB3A2 SCN3A SCPEP1 SDC1 SELENOP SERPINA1 SERPINB2 SERPINB4 SERPINB7 SERPINE1 SERPINE2 SERPINF1 SERPINH1 SFRP4 SGCA SGPL1 SHMT2 SIDT2 SLAMF8 SLC25A4 SLC40A1 SLC43A3 SLC6A6 SLC7A11 SLCO2B1 SLCO4A1 SLN SLPI SLX1A SMTNL2 SMYD1 SPANXD SPARC SPC24 SPINK1 SPP1 SPRY1 SPTLC2 SRL SRPK3 STAC3 STC1 STEAP1 STMN3 STRIT1 SULF1 SULT1A4 SUN2 SYNGAP1 SYNM SYNPO2 SYPL2 SYTL2 TAGLN TCAP TCEA3 TGFBI THBD THBS1 THY1 TK1 TKT TMED9 TMEM154 TMEM158 TMEM176B TMEM52 TMIGD3 TMOD1 TMOD4 TNFAIP6 TNFRSF11B TNFSF10 TNNC1 TNNC2 TNNI1 TNNI2 TNNT1 TNNT3 TPBG TPM4 TPSAB1 TRDN TREM1 TRIM44 TRIM54 TRIM63 TRIOBP TROAP TSPY4 TSPY9 TTN TUBA1B TUBB3 TWIST1 TXLNB UBE2C UGT1A6 UHRF1 VAT1 VAT1L VCAM1 VCX3A VCY1B VNN1 VSIG4 WDR90 WFDC10B WFDC3 WIF1 XAGE1A XIRP1 XIRP2 YIPF7 ZFP36 ZWINT

Column: mmc11.xlsx-Kmeans_1-Unnamed_1
Caption: Supplementary data 11
Genes (564): A2M ABHD4 ABI3BP ABRA ABRACL ABTB2 ACTA1 ACTC1 ACTN3 ADAM10 ADIRF AEBP1 AHNAK2 AJUBA AK5 ALDH1A1 ALDOC AMPD1 ANGPTL1 ANKRD1 ANKRD2 ANKRD23 ANPEP ANTXR2 ANXA1 ANXA2 ANXA4 APOBEC2 APOC1 APOD APOE AQP9 ARHGDIB ARPC1B ARPP21 ART3 ASB5 ASPN ATP1A3 ATP2A1 ATP6V0D2 AURKB AXL BCL2A1 BGLAP BGN BST2 BTG2 C1QA C1QB C1QC C1QTNF9B C1R C1S C1orf162 C4A CA3 CA9 CACNG1 CADM1 CAMK1 CAMK2N1 CAP1 CAP2 CASQ1 CASQ2 CAVIN4 CCL13 CCL20 CCL8 CCN2 CCNB1 CCNB2 CD14 CD163 CD163L1 CD3D CD48 CD52 CD53 CD68 CD86 CD93 CDA CDC20 CDC25B CDC42EP1 CDK1 CDKN3 CENPF CENPM CENPN CEP295NL CERCAM CERS2 CFB CFD CHAD CHI3L1 CHTF18 CIMIP2B CIT CKB CKM CKMT2 CKS2 CLEC11A CLIC5 CMYA5 CNN3 COBL COL10A1 COL1A1 COL1A2 COL3A1 COL5A1 COL5A2 COL6A1 COL6A2 COL6A3 CORO1B CORO6 COX6A2 COX7A1 COX7B2 CPA4 CPVL CRABP2 CRIP1 CRIP2 CRYAB CSF2 CSF2RA CSF3 CSNK1E CSRP3 CSTA CT47A8 CTAG2 CTSC CTSS CXCL10 CXCL11 CXCL12 CXCL13 CXCL14 CXCL3 CXCL5 CXCL6 CXCL8 CXCL9 CYB5R2 CYBB DAPK1 DDIT4 DDIT4L DDX39A DEPP1 DES DHRS2 DHRS7C DNM1 DPP4 DUSP26 ECM1 ECSCR EDIL3 EDNRB EEF1A2 EGR1 EHF ELFN2 EMB ENO3 ENPP2 EVA1A F13A1 F2R F2RL2 FABP3 FABP4 FABP7 FAM20A FAM24B FASN FBN1 FBP1 FBP2 FCER1G FCGR1A FCGR2A FCGR2C FCGR3A FCGRT FGB FGF5 FGG FITM1 FKBP10 FLNB FLNC FN1 FOLR2 FOS FOSB FOSL1 FOXM1 FOXP2 FPR3 FXYD1 GAGE1 GAGE12D GAGE12F GAGE12H GAGE12J GAGE2A GALNT15 GBP1 GBP5 GEM GGH GIMAP4 GIMAP7 GLT8D2 GPD1 GPR183 GPX8 GSTM1 GSTM5 GTSF1 HBA1 HBA2 HBB HBG2 HCST HJV HK3 HLA-B HLA-DQA1 HLA-DQB1 HLA-DRB1 HLA-DRB5 HLA-E HMGA1 HSD11B1 HSPA1A HSPB3 HSPB7 HSPB8 IDI2 IDO1 IFI30 IFI6 IFITM3 IGF2 IGFBP5 IGFBP6 IGFBP7 IL13RA2 IL1A IL1B IL1RN IL23A IL24 IL33R IL36G IL4I1 IL6 IL7R IRF8 ISG15 ITGA5 ITGB2 ITGBL1 JCHAIN JPH1 KCNC4 KCTD17 KDELR3 KLHL41 KRABD1 KYNU LAMA5 LAMB3 LAPTM5 LCE1D LCN2 LCP1 LDB3 LDLRAD3 LGALS9 LIF LIPJ LMOD2 LMOD3 LOX LOXL1 LPAR1 LPL LRP1 LRRC39 LSP1 LUM LY86 MANF MAOA MASP1 MATN2 MB MBOAT2 MCM5 MDK MELK MEOX2 MFAP2 MFSD1 MFSD2A MGP MIA MLIP MME MMP1 MMP10 MMP12 MMP13 MMP14 MMP3 MND1 MNDA MPEG1 MPP3 MRC1 MRLN MS4A4A MS4A6A MS4A7 MSTN MT1G MT1H MT1X MUSTN1 MYBPC1 MYEOV MYF6 MYH1 MYH2 MYH9 MYL1 MYL11 MYL2 MYL3 MYLK2 MYO18B MYO1F MYO5A MYOM1 MYOT MYOZ1 MYOZ2 NAT10 NCAPH NDN NEB NIBAN2 NICOL1 NRAP NRP2 NT5DC2 OBSCN OCIAD2 OGN OLFML2B OLFML3 OMD OTUD1 P2RX4 PADI2 PAGE2 PAGE5 PAMR1 PARVG PCBD1 PCDH18 PCLAF PCOLCE PCSK9 PDLIM3 PEBP4 PGA3 PGAM2 PHLDA1 PHLDB2 PI3 PIK3R5 PKIA PKMYT1 PLD3 PLEK PLK1 PLN PLPP2 PLTP PLVAP POPDC3 POSTN PPBP PPDPFL PPP1R1A PPP1R27 PPP1R3A PRG4 PRKCSH PTGDS PTTG1 PTX3 PYCARD QSOX1 RAB31 RAB34 RAB35 RAC2 RALGDS RAMACL RAMP2 RBM24 RCAN2 RECQL4 RENBP RGS4 RIPK2 RNASE1 RNASE6 RNF128 RPL10L RPL3 RPL39L RPL3L RRM2 RYR1 S100A1 S100A2 S100A8 S100A9 SAA1 SAA2 SAMSN1 SBSN SCARA3 SCGB3A2 SCN3A SCPEP1 SDC1 SELENOP SERPINA1 SERPINB2 SERPINB4 SERPINB7 SERPINE1 SERPINE2 SERPINF1 SERPINH1 SFRP4 SGCA SGPL1 SHMT2 SIDT2 SLAMF8 SLC25A4 SLC40A1 SLC43A3 SLC6A6 SLC7A11 SLCO2B1 SLCO4A1 SLN SLPI SLX1A SMTNL2 SMYD1 SPANXD SPARC SPC24 SPINK1 SPP1 SPRY1 SPTLC2 SRL SRPK3 STAC3 STC1 STEAP1 STMN3 STRIT1 SULF1 SULT1A4 SUN2 SYNGAP1 SYNM SYNPO2 SYPL2 SYTL2 TAGLN TCAP TCEA3 TGFBI THBD THBS1 THY1 TK1 TKT TMED9 TMEM154 TMEM158 TMEM176B TMEM52 TMIGD3 TMOD1 TMOD4 TNFAIP6 TNFRSF11B TNFSF10 TNNC1 TNNC2 TNNI1 TNNI2 TNNT1 TNNT3 TPBG TPM4 TPSAB1 TRDN TREM1 TRIM44 TRIM54 TRIM63 TRIOBP TROAP TSPY4 TSPY9 TTN TUBA1B TUBB3 TWIST1 TXLNB UBE2C UGT1A6 UHRF1 VAT1 VAT1L VCAM1 VCX3A VCY1B VNN1 VSIG4 WDR90 WFDC10B WFDC3 WIF1 XAGE1A XIRP1 XIRP2 YIPF7 ZFP36 ZWINT
